Source: Rummagene, which extracts columns of genes from supplementary tables. Genes are given as human symbols even where the study used another organism, and not in the table's order.

Genes (279): ABCA1 ACSL1 ADAM8 ADIPOR1 ADNP2 AKAP8 ALAS2 ANK3 ANKRD55 APOBR AREG ARHGEF2 ARL4A ARL5B ASB1 ASTL ATF3 AVPI1 B4GALT3 BCL2A1 BCL2L11 BEST1 BLCAP BTBD1 BTN2A2 C17orf107 C1orf216 C5orf63 C6orf47 CATSPERD CCL3 CCNB2 CCNH CD55 CD83 CDCA3 CDK6 CDKN1A CDKN1B CEBPZ CHAF1A CHD1 CHMP1B CHST12 CITED2 CLEC7A CLIC3 CLK4 COPS7B COQ10B CREBRF CRELD1 CREM CTNNB1 CXCL1 CXCL2 CXCL3 CXCL8 CXCR1 CXCR2 CXCR4 CYTIP DCTN4 DCTN6 DDIT4 DIDO1 DNAJB9 DSP DUSP22 DUSP4 DUSP6 EGR2 EGR3 EIF5 ELF3 EOLA1 EPGN ERBB2 EREG ERMN ESPL1 FAM110B FASLG FBXL3 FBXO32 FCAR FEM1B FOS FOXM1 FRS2 G0S2 GABARAPL1 GADD45A GFOD2 GLUL GNAQ GNLY GPR183 GSPT1 GZF1 HBB HBEGF HBP1 HCAR2 HCAR3 HECA HERPUD1 HIF1A HJURP HLX IBA57 ID2 IFNGR1 IFRD1 IL10 IL1B IL2RB ING3 IRS2 ISCA1 IVNS1ABP JMJD6 JRK JUNB KANSL2 KCTD7 KIF2C KLF3 KLF6 LAMB3 LGALS9C LIMD1 LIPN LRRC8C LYPD3 MAP3K8 MASTL MAVS MCM10 MDC1 MKI67 MLEC MLLT3 MPHOSPH10 MUS81 MXD1 MYBL2 NABP1 NAMPT NBN NFE2L2 NFIL3 NFKBIZ NLRP3 NMNAT1 NMUR1 NR1D2 NR4A1 NR4A2 NR4A3 NSA2 NUDC NUDT15 NUP43 OLR1 OSER1 OSM OTUD1 PABPC4 PDE4B PDIK1L PDP1 PELI1 PELI3 PER1 PFKFB3 PIGM PIK3CA PIK3R1 PLAUR PLK2 PLSCR1 PNPLA8 PNPO POLR1F PPP1R18 PPP2R3A PPP3R1 PTGDR PTGER4 PTGS2 PTP4A1 PTPRE RAB20 RASGEF1B RBAK RBM44 RBM7 RGS1 RGS2 RGS3 RIOK3 RIPK2 RLF RNASEL RNF144B RNF149 RNMT RPH3A SAMD8 SAMSN1 SAT1 SDCBP SEC14L2 SERPINB2 SGK1 SGTB SIK1 SKIL SLC16A6 SLC19A2 SLC2A3 SLC4A1 SLC5A6 SMURF1 SOCS1 SOCS3 SOD2 SP3 SRGN SRSF2 SRSF6 SSTR3 STIP1 STK17B SYAP1 TAF1D TAMALIN TBC1D15 TEX14 TFRC TGIF1 THBS1 TMED7 TMEM170B TMEM70 TNFAIP1 TNFAIP6 TOPORS TP53INP2 TPT1 TRAF3IP3 TRAPPC1 TREM1 TRIM21 TRIM32 TTC9C TUBB TYMS UHRF1 VAPA YPEL5 YTHDF3 ZBTB21 ZBTB6 ZC3H7A ZFAND5 ZFP3 ZFP36L2 ZNF121 ZNF14 ZNF267 ZNF277 ZNF322 ZNF331 ZNF397 ZNF514 ZNF585A ZNF594
Column: f1efa2eae52e54f0841d0792.docx-2-Gene_Symbol
Caption: subjects from mild or close contacts but did not distinguish mild from close contacts (**Fig. S1A**)

Genes (53): ATF1 ATF2 ATF3 ATF7 BATF3 BMAL1 CEBPZ CREB1 CREB3 CREB3L3 CREB3L4 CREB5 CREM CTCF DNMT1 E4F1 EHF ELF1 ELF4 ELF5 ELK1 ELK3 ELK4 ENO1 ERF ERG ETS1 ETV1 ETV2 ETV3 ETV4 ETV5 FEV FLI1 FOS GABPA IKZF1 IRF1 JUN JUNB JUND KLF2 KLF6 MLX NFYA NFYB NFYC NRF1 PBX3 SPI1 SPIB TCFL5 YBX1
Column: f1efa2eae52e54f0841d0792.docx-3-A
Caption: subjects from mild or close contacts but did not distinguish mild from close contacts (**Fig. S1A**)

Paper: PMC8996625
